Paper: PMC2827816
Gene lists read by software from the paper's tables and supplementary files (Rummagene). Names were converted to human gene symbols, whatever the organism studied; row order is not kept.

Column: v1.xml-Table_1-Gene_symbol
Genes (14): CXCL10, CXCL11, CXCL9, EIF2AK2, GBP1, IDO1, IFI27, IFIT3, IFITM1, IFNA4, IFNB1, IRF1, STAT1, TNF
